Gene lists read by software from the paper's tables and supplementary files (Rummagene). Names were converted to human gene symbols, whatever the organism studied; row order is not kept.

Genes (5): ATAD3A, CLIC4, FUNDC1, NOX4, PACS2
Column: 12967_2025_Article_6262.nxml-Table_2-Regulatory_molecule

Paper: PMC11884070
